Paper: PMC13685328
Gene lists read by software from the paper's tables and supplementary files (Rummagene). Names were converted to human gene symbols, whatever the organism studied; row order is not kept.

Column: 12916_2026_5079_MOESM1_ESM.docx-3-Gene_name
Genes (41): ACTR2, AHNAK, ALB, ANTXR2, ART3, ASL, CA2, CAVIN2, CDV3, CELA3A, CELA3B, CKMT1A, CPNE3, CR1, CTSB, DCHS1, FBLN2, FGF23, FLNC, GPD1, HBA1, HBB, HBD, HEG1, HEPH, HTRA1, IFIT3, IGFBP1, KIF5B, NCCRP1, NECTIN1, NT5E, PLOD1, PPIF, PRSS3, PSME1, RTN4R, SOD3, SPP1, TFF2, TIMP1

Column: 12916_2026_5079_MOESM1_ESM.docx-4-Gene_name
Genes (74): AGA, AGR2, AGRN, ANKRD2, ARFIP1, ARHGDIB, ATIC, C9orf40, CA6, CAD, CASP14, CASP8, CDH6, CEACAM1, CLPX, COG5, COL3A1, CPD, CTSC, DEFA6, DPM3, EMILIN2, F13B, FCMR, FN1, GDA, H3-3A, HADHA, HMCN2, HMOX2, HNRNPF, HSPB1, INPP5D, ISOC1, ITIH4, KLK7, KRT13, KRT17, LRRFIP2, MAN2A2, MMP8, MUC5B, MYL2, MYL4, PA2G4, PCDHGC3, PCNA, PCOLCE, PGRMC1, PIGR, PITHD1, PLD4, PLXDC1, PRIM2, PRKDC, PSAPL1, PTPN6, PTPRC, RABIF, RPS11, RPS3A, S100A10, SAR1B, SERPINB13, SLC25A3, SMOC2, SORL1, SPRR1B, SPTBN4, TNNI1, TNR, TPM4, TXNL1, UROC1

Column: 12916_2026_5079_MOESM1_ESM.docx-6-Marker
Genes (13): GDF15, GLUL, IGFBP1, IGFBP7, IL33R, MMP2, NCF2, NOTCH3, NPPB, S100A12, SPON1, SRGN, TIMP4
